Paper: PMC6465406 (part 2 of 2)
Source: Rummagene, which extracts columns of genes from supplementary tables. Genes are given as human symbols even where the study used another organism, and not in the table's order.

Column: 41598_2019_42292_MOESM1_ESM.xlsx-Supplemental_Table_7A_-_DiffBin-Unnamed_14
Caption: were reflected at the epigenetic level. To this end we examined the histone modification H3K4me**1**  Dataset 1 Table showing ChIPseq H3K4me1 binding in control and IPF fibroblasts (MOESM1)
Genes (360): COMMD9, DEXI, THTPA, C1orf94, OTOR, PTPRS, CPE, IGSF1, LRRCC1, ARL4C, TPGS2, BFSP1, SLC2A4RG, RFLNA, ITGB8, ELP3, FZD7, KDM4A, TTLL7, PSMD7, UHRF1, PRKN, MICAL2, CSNK2A3, THRB, C16orf95, CCDC66, COL6A5, CD200R1, LYPD1, HAPLN1, PRB1, EPB41L2, NUTM1, KCTD16, APIP, NTM, MUC4, SCP2D1, HADH, CCDC167, EDIL3, TMEM132C, DGKG, MTFR2, IGFBP7, SRBD1, DIPK2A, MCTP2, GDF7, ZNF503, ANKRD55, SYT13, ENPP5, ARRDC3, XPNPEP1, MTCH1, AFAP1, PLEKHA1, NBPF10, POR, SEC31A, RHO, CFTR, NXPE2, MARCKS, CDH26, NUAK1, POLB, NDFIP2, RCAN2, EEF1AKMT1, CD93, GRK4, URB1, LRBA, PAPOLG, CTTNBP2NL, ASPH, OSR1, NOAZFP, SPATA24, AFF3, ACSS3, ATP10B, SPRED1, NOL10, COL12A1, RAP2A, NAALADL2, ADAMTS19, ITGBL1, HS3ST3B1, POTEM, D2HGDH, RANBP3L, RUMY2, TMC1, TXK, FOXL1, SF3B1, OLFML1, SLITRK6, ADGRL2, CXADR, PTPRE, TMEM144, SLIT3, BBC3, SRD5A2, FGF9, C6orf120, NTMT1, ARHGEF16, LRRC18, NME8, SOX11, MAT2B, PGM1, TRPC1, DUSP6, ARRDC4, CCL8, RRAS2, RAN, ZMAT3, PEX5L, LEF1, ITIH2, OR1D5, VLDLR, PWP1, BLK, NR2F2, KHDRBS3, P2RY1, GAS1, CNBD2, BMP4, ARFGEF2, MMS22L, AMPH, PTPRB, PLOD2, NEBL, KIF20B, RAB36, CD69, GGTLC1, RAD54L2, FKBP15, TMF1, RAB4A, CAST, TCF12, HS3ST3A1, APOBEC3H, CLEC3A, NBPF19, TMEM98, SSTR2, LBH, POU2AF1, ZC3H15, TRIQK, CTSL, SLCO4A1, STARD5, VCPKMT, MIS18BP1, ROBO2, MAP3K7, OAZ2, SAMD11, PCP4, PTPN20, TINAGL1, ARGLU1, TANGO6, HMGB4, USP40, MYCBP2, CPXM2, CFAP20DC, BACE2, TWIST2, LRTM1, SREBF1, NDNF, DCTN6, EFCAB11, TNNT2, RTL1, ARHGEF28, DCLK2, QSOX1, GPR37L1, KCNMA1, MLIP, HHLA2, ZNF217, GTF2F2, PABPC1, USP24, PEX14, TPM1, C6, GPR149, IGFBP3, FAM107A, TBPL1, RHOF, TOMM40, CKAP4, TUSC1, GLIS3, SARAF, PYGO1, ZNF717, SH3TC2, PAX1, FXN, EPHX1, CEP135, NECAB3, CIBAR1, GADL1, CDRT4, PDGFA, MARF1, CDK5RAP2, IL12B, VPS13C, PDGFRL, NFAM1, NT5C1B, SIRPA, APCDD1, ADGRF1, TMEM174, EPB41L4B, GRHL2, DPYD, MAP3K5, DAOA, RARB, FOXN2, KIT, LIPJ, SLC10A2, CNTNAP5, GCOM1, CYP1B1, RPL39L, SH2B2, EMC2, GRIA1, MFAP3, FMNL1, METTL25, MINDY4, TSHZ2, GK2, ZC3H11B, FARS2, SST, PSD4, PCOLCE2, SEC13, PON1, SPTB, GLT1D1, CNTN6, CRYGD, KRT13, OR1J1, AGPAT4, NOB1, SERTAD4, PRICKLE1, BRD3OS, GHDC, ANKS6, SLX9, LAT, LRRTM1, NGEF, CXCL12, TOP2B, ARSB, GPR141, NTF3, MRPL39, RSU1, CTAG1B, CEP192, FHIT, STRIT1, HS6ST1, SLC24A5, KY, MYOCD, PRR35, CCP110, PDIA6, RELCH, C1orf198, ZNF335, GPAM, YWHAH, SMIM2, CDC123, ZNF365, SUPT3H, SLC30A9, HNMT, CCT8L2, KCNV1, KITLG, BCO2, ALDH1B1, IRF2BP2, SGCG, EIF4E1B, JUN, NUF2, TMEM72, LRRC4, CHMP3, DUSP1, FAM107B, KCNJ1, CIB1, PKP1, S1PR3, SPATA16, GON4L, RBBP8, FANK1, GYPE, MALRD1, CCDC152, LHFPL6, PLAAT2, IL1R1, SLC6A15, POTEG, PTPRO, ABCC6, NSMCE4A, IFNE, ZFYVE1, OCA2, RUNX1T1, ACAP2, OPRM1, CLUH, SOSTDC1, KCNJ3, GAS2L3

Column: 41598_2019_42292_MOESM4_ESM.xlsx-Control_Unstimulated_versus_TGF-Gene_symbol
Caption: IPF lung fibroblasts in non-stimulated cells and those exposed to 3 ng/ml TGF-β1 for 2**4**  Dataset 4 Differential gene expression in TGFß-stimulated control fibroblasts (MOESM4)
Genes (1233): NID1, PLOD1, KCTD12, SOD2, CTSL, BDH2, SMG9, DRAM2, TMEM106A, CSRP1, HDGFL3, HYOU1, RDH11, STING1, PLEK2, SLC16A2, ASNS, IGFBP5, CYP3A7, PLAT, SOCS3, SLC12A2, YIPF5, WDR19, PTX3, F3, PPP1R13L, KITLG, ABCC1, PRRG1, CNN3, SEMA3D, MYH10, KCNK2, SNAI1, BGN, PPME1, EDNRA, GK, CDKN2B, IRF2, ADAM19, CRY1, BHLHE40, ALKAL1, MT1G, CLCA2, ANTXR2, IGBP1, EDN1, SSH2, COPG1, SHMT2, RNF130, AK4, CYGB, COPE, HSPG2, PRG4, PCDHGA10, CMC2, SLC40A1, ULK2, PSME1, CAT, TTC13, TCF21, CREB3L1, PLPPR4, HSBP1L1, CREB3, TGFB1, ADAMTS5, SLC9A9, CFH, SCG2, MYL9, IFI16, TMOD1, FGF7, PTGS1, FOXC1, MAK16, FAM168A, PKNOX2, MGAT5, GPX3, FGL2, INHBA, TMOD2, ARMCX1, NDEL1, ADCY8, MYDGF, TDG, SLC2A12, CDCP1, SMCO4, ANKH, PEBP1, YARS1, NT5DC3, CNST, TARS1, CPED1, FAR1, RHOJ, METTL13, PRR5L, PLP2, ANKLE2, SAT1, MBNL2, APOBEC3D, DTX3L, TAPBP, TIMP3, RORA, OGFOD1, SNED1, TMEM100, SHOC2, CORO1B, TEX2, PLN, RGS17, PLXNA3, LAMP5, TUFT1, UAP1, CCNG2, CREBRF, LOXL1, ATP5MC1, SAP30, LIN7A, IRAG1, MYO6, SLC7A1, FARP1, ADAMTS15, FLNB, FARSB, IL6R, DOCK11, SERTAD4, SEC14L2, PLCB1, RAB23, GNAI1, NUAK2, KCNJ2, ELAPOR1, ATP8B4, PRICKLE1, FGF18, PLEKHA5, PNRC1, KANK4, KRTAP1-5, ASB2, BCL2L1, AARS1, LIF, ASS1, MID1, NT5DC1, EHD4, PXDN, CYP27A1, SLC4A4, INTU, IGFBP7, SEMA3C, VCAM1, KCTD16, VASP, NRP1, CDC25B, SLC43A3, S1PR3, MSN, FERMT2, NHERF2, GPR180, APBB2, CPM, PLPPR2, MOSPD1, HTR2B, KLHL24, FJX1, TGFB1I1, SASH1, TMEM45A, ARHGAP6, PDCD1LG2, MAP3K2, SEC23B, ATP2B1, EIF4EBP1, PPP1R14A, RFLNB, PERP, LRRC37A2, VAT1L, MAOA, ECH1, TBX5, ATP10A, EBPL, LOXL2, TBX4, ADH1A, CALB2, PDIA5, SESN3, C1R, CCDC68, CPNE8, IFIT2, PARP4, PGM3, SEH1L, ITGBL1, PMEPA1, TRPA1, CASP4, GOPC, SLC52A2, UBE2S, MYADM, PLK2, RELN, RALA, SNX33, SYNE1, TSHZ1, GOT1, SFRP1, TMT1A, CXCL8, PHTF2, EIF4B, SRSF5, AKR1B1, GGCT, EIF3J, PTK7, VEGFA, ITGA7, PDE7B, OLR1, CYCS, FGF5, COL11A1, FMO2, ATG14, TMEM256, APOL3, ARL6IP5, LYNX1, NFIL3, TRAF3IP2, CYBRD1, BCL6, BMP2, MB21D2, UGGT2, IL6, AIMP2, NR4A3, POMT2, PDGFD, CALHM2, PLAAT4, ZYX, PBX3, CARS1, XBP1, L3MBTL3, CENPE, CACNB3, CNTNAP1, COL5A1, LY96, ASPM, TANC1, CDR2L, IRAK3, ARMC9, WNT5B, SGTB, GK5, SELENOI, TYMS, HDIP1, ACSL4, SELENOP, EIF2S2, ACKR4, FLNC, PAM, CLDN1, BLTP3A, NUAK1, HOXA5, KIF26B, MAP3K5, TOB1, AKR1C2, NPR3, GREM1, GDF5, GM2A, PHLDA2, NAV3, SAMD5, HSPA2, FAT1, FRMD5, DCLK2, SELENOS, S100A10, ABCA1, HECTD1, HMGCR, PLXNA2, IL6ST, SLC22A3, PDGFC, KIF21A, MCCC1, GAS2L3, ABCC4, SPOCK1, GCLM, FOXF2, TAF13, ICAM1, LRRCC1, HOMER1, JUNB, SLC7A5, PDGFRA, CDK6, TMEM140, NPW, COL14A1, TES, PFKP, PRKAR2B, NXPH4, ZC3H12C, TGFBR3, CD46, ULBP1, CRLF1, UGDH, PRKG2, PTCH1, PRPS1, SOAT1, ACAT2, PRXL2C, ITPR2, LRP12, ANKRD44, KLF9, ARID5B, JADE2, SIX1, CALM2, PLCB4, SORCS2, ODC1, SLC6A15, SYNPO2, STOM, PSAT1, AGPS, STARD10, DRAM1, FBXO31, LRRC59, TGFBI, CLTCL1, C8orf88, ADH1C, SVEP1, TNFRSF11B, LRRK2, BRINP3, ANKRD1, TGFBR1, UACA, MAN1C1, ECI2, PLAAT3, SLC33A1, TM4SF1, ALDH2, COLEC12, OLFML2B, HERPUD1, CAMK1G, ROR1, TP53INP1, PLAUR, TIMM17A, BCAT1, BTBD3, TENM3, MMD, ARHGAP20, IGF1, G0S2, ASAH1, FAM229B, TLE1, GLI2, PMM2, TMTC1, RASL11A, RIDA, FOXP2, HSD11B1, MED28, RAB30, ANKRD13A, SLC19A2, AUH, BMPR2, H2BC21, TSPAN9, BMP4, LITAF, KLHL28, FTSJ1, NEGR1, RPL13A, MFSD12, CAMK2D, ADAMTS12, AJUBA, CTSK, NEDD4L, FAM241A, GXYLT2, ETV6, ABI3BP, CCDC80, NXN, RNF217, ETV4, ORAI3, SNAI2, PHIP, NNT, CEBPG, SLC9A7, EXOSC9, BMP1, FAM43A, ISYNA1, CSF1, SPARC, IGSF10, HSD17B6, RBL2, HACD4, TXLNB, ENPP1, SLC7A6, ABCA8, APOBEC3C, CDR2, STAT6, HOXA2, GPD2, SOCS2, TLR3, BHLHE41, DNAJC1, ABCC9, LXN, SLC38A6, CNKSR3, TRIO, SMURF2, OSBPL8, RGS4, LHFPL6, AK5, CD109, DDIT4, IFIT3, PLD1, EPRS1, ABCA6, PRKG1, RAB13, PDE5A, ADH5, HSDL2, COL4A1, TBC1D8B, ADGRA3, ADH1B, TBX3, THRA, GPAM, DHCR7, KAT6B, VDR, CDH6, PLEKHH2, P4HA1, MBNL3, LGMN, CLIC6, NEK7, PDE3B, RGCC, GAN, FRZB, ZFP36L2, MGST1, KRT7, CEMIP, GBP1, DSEL, SRPX, TNFRSF19, SLC3A2, CARD16, CCNG1, ENAH, GGCX, CLGN, TSKU, KIT, PGPEP1, NPTX1, ERMP1, APOBEC3F, GLIPR2, RORB, ALDH3A2, CASP1, ITGA5, MYL6, IKBKB, RARB, FMO4, PCK2, GFUS, FKBP14, FIBCD1, THBS2, FRMD6, SERPING1, ENPP2, OSBPL1A, MRTFA, PTGES, XRCC4, IFITM2, VEZF1, NR2F1, MAPRE1, BMP6, ASPN, NGF, SLITRK6, XYLT1, CYP1B1, ARHGAP31, CTH, PAQR5, TMEM35A, DENND1B, KRR1, COL10A1, PCYOX1, EPAS1, TNFRSF10D, AMIGO2, PHYH, HLA-E, FAM20C, HERC6, TOX, ADHFE1, KCNF1, SGPL1, VKORC1L1, KLF7, COL6A3, COL3A1, CALHM5, FHL1, UBE2J1, SUCLG2, HLA-DMA, TSPAN13, LOXL4, MOXD1, ILK, SEMA5A, ENTPD7, TUBE1, OLFML2A, SLC35D1, DPT, LRRC15, EGFR, TMEM158, ANGPTL2, GYPC, SLC7A11, RAB38, PARP9, PRKAB2, LYPD1, GRPEL2, TRNP1, ZDHHC7, C11orf24, PPARG, BOP1, TXNIP, COL4A5, PXDC1, ZNF608, CALCOCO1, CD44, TMEM87B, EXOC6B, PHLDB1, GPRC5B, OLFML1, LOX, FBXO32, RAB8B, MSRB3, PEA15, HSPA5, FHL3, SERPINH1, TNNT2, PRAG1, ZNF281, P3H1, GAS7, GADD45B, MYO1D, CES1, MYOCD, CDK2AP2, DNAJB11, SHC3, EDNRB, KANK1, SECTM1, MAP4K4, ATP8B1, YRDC, B4GALT1, NRAS, SMIM10, CCN1, CEMIP2, KCTD11, USP53, GLMP, DKK1, FAM171B, RCN3, SMARCC2, ADM2, VAT1, AQP1, SLC1A4, PSMB8, FGF10, KLF10, SMIM43, FLRT3, NFE2L2, DYNC2H1, CFB, NALCN, FMO3, GOLT1B, ARHGAP29, SCARA3, RSU1, CHAC1, CA12, KAT2B, CILP, RAB3B, CCBE1, SLC10A3, PPP2R5A, CPNE3, FAR2, KRTAP2-3, HBEGF, RHOBTB3, JAG1, RRAGB, LMAN1, SQLE, TGFB3, RNF24, SYVN1, DENND4C, PMP22, AREG, LAMB1, ADARB1, FAM180A, TBXAS1, SELENBP1, MRTFB, KLHL42, SH3PXD2A, PLAG1, CNN2, XAF1, TPX2, SOX4, CYP51A1, LRRTM2, SRM, TPM2, ANP32E, INSYN2A, AOX1, RAB3D, GFPT2, SESTD1, TBX2, SYNJ2, FBXL14, BCL2A1, GUCY1B1, CADM1, BLID, NES, CMPK1, CREB3L2, P2RX4, SEMA7A, ERN1, CC2D2A, SLC2A3, DGAT1, LOXL3, PCDHGB2, NCAM2, ELN, SELENOM, WNT2, HMCN1, KCNH1, TYRP1, HECA, PCDH18, SMAD7, MAN1A1, AKT3, XPOT, STAT2, WNT5A, STAT3, TEK, SAV1, MXI1, LDHA, MSMO1, COL4A2, TRIB3, CLEC2B, BTG1, MASP1, IFNE, KCNA3, EPHB2, ITGB8, NOTCH3, EMP2, CCN2, SYTL2, GRK3, FAXDC2, TNFSF4, PARP14, ITGA11, ANXA11, SPATA6, SMPDL3A, MRC2, P2RX7, TM6SF1, SSR1, PGAP4, EPHA2, C14orf132, ETS2, FBXL22, LIFR, F2RL2, TNFAIP3, SKIL, ACTC1, STK38L, SNX2, IL11, GALNT5, MICAL2, TMEM47, CITED2, KCND2, FBN1, GALNT16, HIPK2, CAP1, SPRY1, SLC25A13, MMP3, SLC38A4, SGK1, MED8, OGFRL1, RHOB, GNPDA1, ABHD17C, MR1, CNIH2, DPYSL2, PIK3IP1, ARHGEF40, ERAP2, PLPP3, STRADB, COMP, DMD, MLLT11, RIN2, POSTN, ST6GALNAC6, SLC46A3, ASPA, PLXNC1, SLC38A12, ANKRD52, TRPC4, PLS3, ANKRD29, SCN9A, BDKRB2, HSD17B11, ANLN, CTPS1, DACT1, ENTPD5, PEG10, SH3BGR, GAS6, ADAMTS2, LMO7, APOL1, NPAS2, CRIM1, CD200, ACOX3, ARHGEF6, TNFRSF12A, NAP1L3, NID2, AASS, RAB29, XPC, TSLIG3A, SPTLC3, KDELR2, PPIL1, XPR1, PAPPA, FBLN5, KDELR3, INTS13, S1PR1, PVR, PRKAR1A, FKBP11, GFPT1, FSTL3, P3H4, GALNT15, ZNF277, MFSD6, TSPAN2, CACHD1, MT1M, ZC2HC1A, APCDD1L, P3H2, FLOT2, DIAPH3, CLIC3, SRPRB, CYP2S1, ARL4C, RARRES1, VSIG10, MYLK, CAP2, STK39, IARS1, MANBA, ACTN1, PROS1, ADGRG6, CPD, DPYSL3, ZEB2, SIPA1L2, CA11, TNFSF10, RNF41, OXA1L, TBC1D2B, ARL4D, FLNA, DEPP1, ALDH18A1, SQOR, CYB5B, TGFBR2, ACLY, SLC9A1, KCTD3, TMEM119, ATF6B, HSPB3, LPAR3, GLI3, GLUL, TMEM237, LIMA1, MPPE1, RAPGEF6, UBE2L6, STEAP2, FGF2, MRPL45, PPP2R1B, HAS2, VPS13C, MYH11, SLC38A1, GBP2, DOP1B, ANXA5, KDSR, MXRA5, PLXDC2, FNIP1, GALNT10, LSS, BBS2, SLIT2, FOXQ1, HMGB2, BTBD2, ATP13A2, CSRP2, COL1A1, CAVIN1, LGALS3, RUSC2, PHLDA1, TUBB6, ADAM12, DPP4, ERCC2, RHOQ, POGLUT2, LIMS3, NDST1, HES1, AMTN, LIMD1, ADAMTS6, SYNE3, C1RL, ATRNL1, CARD6, ATP6V1G1, RNF213, LMOD1, AURKA, SIX4, PNMA1, WWC2, NPEPPS, APOL6, PDIA4, P2RY1, PLIN2, EFHC2, TBC1D5, SCD, ATP1B1, SLC25A32, BMPER, DGKI, TTC39C, PCSK2, GPX8, RTKN2, PDGFRB, PTPRS, SSR3, SLC38A5, ANPEP, AVEN, CNN1, SEC61B, DNAI3, PIK3R1, ACTN4, SLC20A1, CYB5A, GMPPA, LURAP1L, PLXNA4, RNF121, PLEKHA6, AHCYL1, SRF, SMAD9, TFPI, SNCA, HEXB, BTBD8, E2F7, DCBLD1, LTA4H, CENPN, EEA1, GPSM2, SCN7A, MAGED2, TNS1, ARHGAP28, FOXF1, MYO19, SCN2A, FYCO1, DOCK4, HMOX1, LAMA4, DES, PCDH10, FLRT2, PTPRG, CRYBG3, DDX21, LETMD1, CSGALNACT1, QPCT, ALDH1L2, ADM, NME1-NME2, FZD7, SMIM3, SERPINB1, UFM1, TRANK1, CDH2, LIMK2, PAWR, TNFSF13B, LPCAT3, NR4A2, VLDLR, OSTC, MIMS2, DUSP4, REV3L, IBTK, TMC7, NEO1, EZH1, IGF2R, KSR1, ERRFI1, STK17B, SYTL5, SLC6A9, MTSS2, ARPC5, EFNB1, MFAP2, TOP1, CKS2, CAVIN4, MYH9, CCL2, COL5A2, SLC41A2, H6PD, VAMP4, SERPINF1, HSPB1, MYO1E, PCDHGB7, A2M, SLC17A9, SEC23A, SLC16A4, NDUFAF2, SYT1, NUS1, TUBB2A, PAG1, NFKBIA, TNC, IFITM1, WFDC1, DHCR24, SERPINE1, SEC13, PEDS1, CMKLR2, SULF1, FAM177A1, COPZ2, SGSH, DST, ALDH1B1, ADAMTS1, GSTM4, PLCB3, WDR1, NABP1, C4A, ZFP36, EXT1, ALG3, MTHFD2, NQO1, UNC5B, MANSC1, SRPX2, UBASH3B, OLFM2, ACO1, DOCK10, AMD1, GPR183, UBA7, FAM161A, DNAJC10, CRTAP, IGFBP4, PYCR1, SAMHD1, TAGLN, GATA6, ARF4, MME, SEL1L3, GRK5, PLK3, CAMK2N1, MAP3K12, NFIA, CCNA2, SMAD3, ENC1, DDX60, STMN1, DPYD, NOX4, RASL11B, ARHGAP42, MVP, SNTB1, SNX30, SAT2, NFKBIZ, PSPH, RND3, CD68, VCAN, TNS2, MIPEP, ITPRIP, VWA5A, LIMK1, ST8SIA1, MORF4L2, EYA4, UTRN, CTSO, CDC42SE1, CLK1, ALPK2, SOD3, HGF, MCAM, SPTLC2, IDH2, ZFAND5, SIK2, TJP2, SCX, HSPA13, PLOD2, RC3H1, TNFAIP6, CAVIN2, COG6, HAPLN1, PLA2G4A, TMEM268, BTG2

Column: 41598_2019_42292_MOESM4_ESM.xlsx-Control_Unstimulated_versus_TGF-Ensemble_Gene
Caption: IPF lung fibroblasts in non-stimulated cells and those exposed to 3 ng/ml TGF-β1 for 2**4**  Dataset 4 Differential gene expression in TGFß-stimulated control fibroblasts (MOESM4)
Genes (1242): CD44, SLC3A2, ITGA5, NRAS, ST8SIA1, WDR19, GGCX, PRR5L, INSYN2A, LIMK2, EXOC6B, ARL6IP5, NR4A2, OSTC, PEA15, TTC13, VKORC1L1, TRNP1, BTG1, HES1, ERMP1, TBXAS1, MARS1, GBP1, VCAN, HOXA2, PLCB3, FHL3, ASAH1, MYLK, HSPG2, UNC5B, SLC16A4, KCND2, CRLF1, GRK5, IGF1, GGCT, ENTPD5, IGSF10, BMPER, SLC9A9, PLN, WNT2, MFSD12, PLEKHA6, HSPA1B, DRAM1, PCK2, TXNDC5, FJX1, PDIA5, CAP1, RNF41, MMP3, DPT, TMEM119, RIDA, PPP1R14A, FOXQ1, ARHGAP29, MORF4L2, PPME1, TXNIP, SHC3, GPR183, CMKLR2, MYO6, KCTD12, SMARCC2, PLXNA2, AARS1, ADCY8, DOP1B, RHOJ, HOMER1, RORA, A2M, DGKI, TNFAIP6, TSHZ1, KCNJ2, VEZF1, SELENOP, MSN, C8orf88, ADGRA3, AURKA, YIPF5, LMAN1, NID1, CRY1, ACSL4, SAMHD1, SH3BGR, RARB, USP53, PRKAR1A, FTSJ1, LIMD1, FARP1, UBASH3B, SLC35D1, CNN1, IRF2, ZC2HC1A, BGN, CCNG1, ADH5, ENPP1, MME, ZC3H12C, LOXL1, VSIG10, GLMP, NCAM2, SCD, TBC1D2B, OGFOD1, SNTB1, ERCC2, FRMD5, CALM2, ITGA1, ERN1, SLC33A1, SLC9A1, TMEM237, CACHD1, FBLN5, SQOR, PLK2, SYNE1, HIPK2, MID1, ARMC9, MASP1, LETMD1, MT1M, RAB3B, FLNA, PDGFD, LIN7A, MSRB3, TCF21, SLC6A15, NUAK2, IGBP1, SNAI2, XYLT1, LMCD1, CNST, NAV3, STK17B, SLC2A14, GAS2L3, SELENOM, CYP2S1, PCDH18, TDG, MICAL2, S1PR1, FAM161A, SERPING1, ZEB2, TTC39C, LTA4H, MYH11, PLIN2, SHOC2, XPC, AMD1, PMEPA1, KITLG, TGFBR2, CALB2, CHAC1, P3H1, RAB23, MAGED2, LOX, COL3A1, SH3PXD2A, MIMS2, CSF1, PXDC1, MAK16, PLCB1, ADAMTS12, FIBCD1, SAT1, PRICKLE1, ERAP2, CAVIN4, CDCP1, SGSH, VDR, TNFSF4, NUAK1, CYB5B, RARRES1, PLOD2, MAP3K2, IGF2R, SMAD7, PPIL1, ATP5MC1, PHLDA1, DIAPH3, GTF2IRD2, PVR, ADAMTS15, ARHGAP20, PAM, SYNPO2, GOLT1B, TM6SF1, COG6, FBXO32, KCNF1, TNFRSF19, ALDH1B1, TLE1, ARHGEF6, XRCC4, ASPM, FLRT3, FOXF1, BTG2, LRRC15, SERPINH1, FGF10, ITGBL1, B4GALT1, HOXA5, MPPE1, LIF, TFPI, RUSC2, LAMP5, DST, SLC12A2, CYP1B1, HLA-E, EXT1, PDGFRA, STAT3, CA12, FLRT2, ZYX, COL1A1, PTGS1, CDR2, MMD, SERPINB1, EFNB1, PIK3R1, KIF26B, DNAJC1, ANXA5, KIT, NFE2L2, NR4A3, CNN2, RHOBTB3, NPTX1, TSLIG3A, VWA5A, BCAT1, NXPH4, AKR1C2, SECTM1, FGF2, PGAP4, C11orf24, H4C15, CTNND1, RAB38, EDN1, PGPEP1, SAP30, BCL2L1, ABCC4, MANSC1, MFSD6, PSPH, PLXNA3, ABCC1, VAMP4, APOBEC3F, AVEN, RBL2, FNIP1, HDGFL3, CMPK1, TOB1, TMEM106A, TGFBR1, ARF4, TGFBR3, GAS7, IL6, IARS1, DDX60, PLAAT4, HSBP1L1, MGAT5, BOP1, JUNB, ANXA11, CEMIP, FOXF2, AGPS, ITGB8, ARHGEF40, SEC13, INTS13, LMOD1, PLPPR4, ALDH1L2, NDUFAF2, NRP1, DOCK4, SLC7A6, PALMD, HSPB1, TJP2, GATA6, SKIL, MFAP2, HSDL2, RFLNB, CLTCL1, ALDH2, FAM171B, VPS13C, AEBP1, DACT1, KAT2B, OLFML1, NALCN, CLK1, HGF, DRAM2, ATP13A2, TMEM140, PCYOX1, SLC25A32, TMEM100, PXDN, GALNT10, SLC20A1, AHCYL1, PSG5, DKK1, CPD, P4HA1, HSPA13, MVP, VAT1, CCNG2, LGALS3, XPOT, HMCN1, CCNA2, CARD6, APOL3, P2RY1, SPARC, NEO1, WDR1, CILP, KIF21A, STAT6, TXLNB, HAS2, LHFPL6, MED8, TNFSF13B, SYTL2, PMM2, CSGALNACT1, CPNE3, SGPL1, PIK3IP1, SERTAD4, VAT1L, ADAMTS5, SLC9A7, HACD4, ANKLE2, SEL1L3, CYCS, CLDN1, DHCR7, FLNC, JAG1, AOX1, SLC22A3, MB21D2, SLC7A1, P3H2, KCTD16, VASP, NID2, STING1, LRRTM2, CAVIN1, RGCC, SYTL5, KCTD11, ACLY, PLXNC1, SLC2A12, KLF10, KCNH1, CYBRD1, CRIM1, MAP3K12, PMP22, ADM, TIMP3, STRADB, APOL6, ZDHHC7, COL10A1, SLC38A5, LRP12, XPR1, AREG, VCAM1, TNFRSF1B, RSU1, SELENOI, ETV4, PLPP3, HERC6, ARHGAP28, KCNK2, HSPA5, MYADM, GTF2I, DDIT4, SSR1, AUH, MYL9, EPHA2, COPZ2, COMP, TGFB1, ENPP2, LGMN, CDKN2B, EFHC2, KDELR2, GPX8, GXYLT2, ARHGAP6, NPAS2, MYL6, ASS1, LDHA, KLHL28, CYB5A, NES, DYNC2H1, NME1-NME2, SPRY1, YARS1, TSPAN13, SRPX2, ODC1, MAN1C1, PAG1, GPR180, CDH6, HSPB3, PLAG1, NOX4, SCN7A, RELN, ERRFI1, KSR1, SEMA3D, LOXL2, IL6R, GNAI1, STARD10, TNC, SRPX, HEXB, SNX2, C14orf132, ANKRD29, ARHGAP31, ANKRD52, GDF5, PCDH10, SYNE3, IGFBP4, CACNB3, ZFP36, PRXL2C, ABCA8, ACO1, PRG4, F2RL2, PAQR5, DENND1B, FBXL14, MACF1, ECI2, TSPAN9, CLCA2, MCCC1, PNRC1, BMP2, SUCLG2, TNFRSF12A, PGM3, CCN2, IBTK, ANKRD13A, PPARG, ANP32E, SLC41A2, FGF5, KRT7, UGDH, MGST1, IL11, APOBEC3D, EIF4EBP1, PYCR1, CCN1, TM4SF1, NGF, SLC16A2, ILK, INHBA, FMO3, SMURF2, FAM43A, TUBE1, TNS1, BMP4, NEDD4L, ADARB1, NHERF2, SRSF5, HTR2B, OSBPL1A, HMGB2, PDE3B, EIF2S2, KANK1, ZNF608, GLIPR2, EBPL, NME1, IL6ST, DOCK10, ALKAL1, F3, SCN2A, SLC7A5, CALHM5, PLD1, NEK7, BHLHE40, ARMCX1, ABCA6, LIFR, STAT2, SORCS2, ZFAND5, ABHD17C, FMO4, GK5, TBX2, FZD7, PLOD1, FYCO1, CAT, ELN, SLC38A12, APOBEC3C, NFKBIZ, ADHFE1, CPNE8, UBE2S, LRRC59, PCSK2, FAM168A, SMAD3, LOXL3, BLID, LIMK1, AJUBA, SARS1, FABP5, DNAI3, MAN1A1, SLITRK6, SLC25A13, CKS2, SSH2, RAB30, LRRD1, SIX1, TRPA1, CNKSR3, EPAS1, ARID5B, PRKAB2, FOXC1, SLC19A2, CCDC68, OXA1L, CLIC6, TIMM17A, SQLE, CPM, CAP2, PCDHGB2, FMO2, OSBPL8, ALDH18A1, SLC38A6, SEMA5A, SMIM10, BBS2, SELENOS, HMGCR, MRC2, ENC1, GLUL, P2RX7, WFDC1, BRINP3, ENAH, PLAUR, FLOT2, UBE2L6, GPAM, PRPS1, ULK2, SAMD5, TARS1, TNFRSF10D, SMIM43, P2RX4, MBNL3, JPT2, EEA1, IFIT2, EMP2, GYPC, FGF18, TBX4, HSD17B6, PDGFRB, POGLUT2, QPCT, P3H4, SFRP1, PBX3, ROR1, SRF, COL11A1, SCN9A, SEMA3C, ATP8B4, RAB8B, WWC2, ASPA, STK38L, GALNT5, MAPRE1, L3MBTL3, COL14A1, LITAF, PSME1, PLEK2, AIMP2, ICAM1, PTPRS, SNED1, NAP1L3, ECH1, FSTL1, COL5A2, RPL13A, ATP1B1, CTH, GPX3, XBP1, ACKR4, CDC25B, TPM2, SEC61B, ASPN, SNAI1, RORB, SLC6A9, SVEP1, PLEKHH2, PTGES, MAP4K4, CC2D2A, MRTFA, LOXL4, DCBLD1, GABPB1, WNT5A, AKT3, IDH2, ARL4C, ST6GALNAC6, PARP14, ABCC9, FAM20C, CEBPG, TSKU, NT5DC1, NPR3, PEBP1, ADH1B, CSRP1, ISYNA1, SEMA7A, TMEM256, RNF24, FHL1, ADH1C, DTX3L, FSTL3, TMOD1, PRKG1, BCL2A1, HMOX1, ANKRD44, RHOQ, CAMK2N1, OLFML2A, NXN, RNF130, HYOU1, PERP, METTL13, COPG1, SCX, PDE7B, TRANK1, ALDH3A2, RTKN2, MYO1E, BMP6, TYMS, CSRP2, RNF217, DPYSL2, SESN3, IFITM2, CAMK1G, PLAT, PLP2, TSPAN2, ALPK2, E2F7, SGTB, GLI3, C1RL, PLCB4, SAT2, FRMD6, ZNF277, PLXNA4, CNTNAP1, RAB13, PTK7, SESTD1, GARS1, GMPPA, STK39, SMAD9, NFIA, EIF3J, GLI2, ANKRD1, BMPR2, SMG9, SMCO4, BMP1, PTCH1, EIF4B, IFIT3, COL6A3, PAPPA, GM2A, CTIF, DNAJC10, KLHL42, ACAT2, UBE2J1, UAP1, DES, RC3H1, OSBPL6, CENPE, SOX4, PRKAR2B, ANGPTL2, CYGB, XAF1, FAM177A1, AQP1, RNF213, MOSPD1, PCDHGB7, CREB3L2, CTSL, ANKH, SLC4A4, ELAPOR1, CASP1, ADH1A, TRPC4, CORO1B, EDNRB, KLF7, DDX21, FKBP14, MOXD1, TMC7, EDNRA, RASL11B, COLEC12, THBS2, SMPDL3A, RGS4, PPP2R5A, FAM180A, CYP3A7-CYP3A51P, TGFB3, PEDS1-UBE2V1, TLR3, ADGRG6, ACTC1, KLHL24, ADAMTS2, SELENBP1, MCAM, MTHFD2, PTX3, FKBP11, MED28, SASH1, CREB3L1, PROS1, AASS, SSR3, BDKRB2, LYPD1, SIPA1L2, IGFBP7, DNAJB11, ABI3BP, CCN3, GRPEL2, MYO1D, BDH2, IFI16, HBEGF, TMEM35A, ZNF281, NR2F1, GRK3, SAV1, RND3, CRTAP, STEAP2, RAB29, ANLN, FAM229B, TANC1, PPP1R13L, PDE5A, UBA7, IFITM1, SLC40A1, GOT1, DGAT1, ANPEP, ADM2, CCL2, EHD4, BCL6, ATP2B1, EZH1, SERPINE1, MSTO1, PLA2G4A, TOP1, MR1, NQO1, CA11, SGK1, TEX2, FLNB, ACTN4, COL4A1, SYVN1, TNFAIP3, KRR1, ULBP1, LPCAT3, RDH11, NDST1, SPTLC3, AK4, OLR1, PNMA1, CADM1, TMEM268, CCBE1, NEGR1, PPP2R1B, CREB3, PHLDB1, ITGA11, CCDC80, KANK4, CDH2, NFKBIA, GPSM2, VEGFA, CREBRF, C1R, WASHC2A, PARP9, NPEPPS, H6PD, MLLT11, SEC23A, HDIP1, MYDGF, POSTN, CLEC2B, CDC42SE1, PEG10, GAS6, SIX4, TES, ASNS, ATP6V1G1, GBP2, PLEKHA5, NFIL3, COL5A1, ZFP36L2, RGS17, CARD16, FAR1, COL4A2, SLC7A11, VLDLR, MYH9, CEMIP2, CTPS1, TRIO, ANTXR2, GUCY1B1, RASL11A, NDEL1, CALHM2, CITED2, KDSR, IGFBP5, KCTD3, CTSK, TP53INP1, OLFML2B, AMIGO2, STOM, MYOCD, CMC2, ENTPD7, SEC23B, TUBB2A, ITPR2, LPAR3, SYNJ2, FERMT2, SERPINF1, DMD, HSPA2, SPOCK1, CPED1, ASB2, GFPT2, BTBD2, ADAM19, JADE2, TEK, TRAF3IP2, PLPPR2, GCLM, FAT1, PFKP, UTRN, ATP10A, CNIH2, CNN3, PARP4, S1PR3, UGGT2, TMTC1, INTU, HAPLN1, FAXDC2, CDK6, PAWR, LRRK2, PLAAT3, CFH, GNPDA1, H2BC21, CDK2AP2, SOD3, HECTD1, NNT, APOL1, TGFBI, SPTLC2, DPP4, UFM1, PDIA4, POMT2, MXRA5, LXN, OGFRL1, TMEM87B, CRYBG3, RNF121, SNCA, ATP8B1, AMTN, SLC38A4, TNFRSF11B, SLC1A4, CYP27A1, TAGLN, SOCS2, ITPRIP, ATRNL1, PHIP, TNNT2, FGF7, SLC46A3, GPRC5B, QSOX1, KLF9, LYNX1, RHOB, MAOA, CD46, EGFR, NABP1, RAB3D, LAMB1, FRZB, SLC38A1, ARL4D, ETV6, LMO7, CAMK2D, LRRCC1, NUS1, SNX30, RCN3, NPW, KAT6B, BTBD3, ACBD6, BLTP3A, ARHGAP42, TMEM47, TNFSF10, APBB2, TMOD2, EYA4, LIMA1, KCNA3, TAF13, MYH10, MSMO1, MRTFB, TBC1D5, PHTF2, RRAGB, FGL2, TOX, SOAT1, OLFM2, SLC17A9, MAP3K5, HSD17B11, RIN2, PDGFC, THRA, DENND4C, SMIM3, MXI1, MT1G, SHMT2, ADAMTS6, IRAG1, PLK3, TNXB, ADAM12, GFUS, SRM, EPRS1, CDR2L, PRAG1, HERPUD1, DUSP4, CLGN, PCDHGA10, SNX33, FOXP2, REV3L, IRAK3, ALG3, EXOSC9, AK5, TUFT1, LY96, SLC52A2, GSTM4, MTSS2, GALNT16, GALNT15, IKBKB, AKR1B1, S100A10, DOCK11, SLC43A3, RAPGEF6, RALA, COPE, LAMA4, CXCL8, DHCR24, SEH1L, TBX5, LURAP1L, CAVIN2, TBC1D8B, SCG2, SPATA6, TMEM45A, SYT1, CD200, DPYD, NT5DC3, FBXO31, FBXL22, GFPT1, SRPRB, CARS1, PRKG2, PHYH, MBNL2, PLS3, CD109, TPX2, STMN1, PDCD1LG2, CALCOCO1, COL4A5, DEPP1, GPD2, G0S2, TMT1A, PTPRG, HSD11B1, SOCS3, SEC14L2, ACOX3, TMEM158, TUBB6, TNS2, FARSB, UACA, PSAT1, ADAMTS1, CENPN, BHLHE41, DPYSL3, WNT5B, CLIC3, VMP1, ACTN1, TBX3, ETS2, GADD45B, TRIM25, GOPC, SCARA3, ABCA1, TYRP1, ATG14, YRDC, FBN1, TENM3, IFNE, APCDD1L, TRIB3, GAN, NOTCH3, PKNOX2, HLA-DMA, SLC10A3, CASP4, EPHB2, TGFB1I1, KDELR3, FAR2, SULF1, ARPC5, MIPEP, LSS, FAM241A, MANBA, SIK2, DCLK2, SLIT2, ITGA7, HECA, PLXDC2

Column: 41598_2019_42292_MOESM6_ESM.xlsx-TGFB1-stimulated_Control_versus-Gene_symbol
Caption: 77 that were differentially expressed between control and IPF, which includes a single lincRNA (LOC10050751**6**)  Dataset 6 Differential gene expression between TGFß-stimulated control and IPF fibroblasts (MOESM6)
Genes (50): PLN, PLK2, CD248, PCDHB10, RCN3, CFD, WWC2, SERINC2, LGALS3BP, MYOCD, RASL11B, AMTN, ADGRA2, SVEP1, TMEM119, VDR, BRINP3, PTPN3, BMP6, SCN7A, UNC5B, HLA-B, RBP1, CHN1, SLC1A5, EMP1, CRACD, TIMP3, COL15A1, GRIK2, DAB2, NET1, LITAF, BCHE, EDIL3, CSRP2, DIRAS3, LRRC15, TMEM35A, ACP3, NHSL2, CASS4, TCF21, MYO1D, KCNE4, SGCD, SFRP1, CPE, HDGFL3, CFH

Column: 41598_2019_42292_MOESM6_ESM.xlsx-TGFB1-stimulated_Control_versus-Ensemble_Gene
Genes (49): MYO1D, SVEP1, RCN3, RBP1, KCNE4, RASL11B, TMEM35A, PCDHB10, SCN7A, GRIK2, CHN1, PLK2, VDR, ADGRA2, EDIL3, DIRAS3, WWC2, CASS4, BCHE, PTPN3, COL15A1, NOP58, SLC1A5, ACP3, EMP1, CFH, CRACD, MYOCD, AMTN, NET1, CPE, CD248, BRINP3, SERINC2, BMP6, TMEM119, HDGFL3, PLN, SFRP1, DAB2, SGCD, LGALS3BP, TCF21, CSRP2, TIMP3, UNC5B, LRRC15, LITAF, NHSL2
